Source: Rummagene, which extracts columns of genes from supplementary tables. Genes are given as human symbols even where the study used another organism, and not in the table's order.

Genes (12): APOE, BMP2, GAP43, GFAP, GPNMB, GPX1, NCAPG2, NEFH, NEFL, RPL19, STMN2, TIMP1
Column: 1471-2202-9-93-S4.doc-0-Gene
Caption: Transcripts selected from Table 3 (GAP**4**)  Additional file 4kompass_et_al_BMC_Neuroscience. Primer sequences for quantitative real-time PCR  Click here for file

Genes (38): ALDOC, ARMCX2, CA2, CBR1, COL1A2, COL3A1, COL6A3, CRIP1, CXCL14, DIRAS2, FLNC, GAP43, GLUL, GPNMB, HLA-DMA, HLA-DPB1, HLA-DRA, IGSF6, ITIH2, KIF5C, MAG, MGLL, NEFH, NRN1, PAQR6, PDGFRL, PDIA3, PLS3, RBP1, RNF13, RPL11, SERPINI1, TGFBI, TYROBP, UBE2D3, UGT8, VCAM1, ZNF536
Column: 1471-2202-9-93.nxml--Gene_symbol
Caption: file 3 were confirmed by quantitative real time PCR in the two most mild (**5**)  qRT-PCR verification of selected transcripts in ExpGAPOEBMP2CAPGGAP43GPNMBNEFHNEFLSTMN2

Genes (9): DIRAS2, LSM7, NDUFS7, NEFH, NRN1, RBP1, TGFBI, TUBA4A, TYROBP
Column: 1471-2202-9-93.nxml--Gene_Symbol
Caption: file 3 were confirmed by quantitative real time PCR in the two most mild (**5**)  qRT-PCR verification of selected transcripts in ExpGAPOEBMP2CAPGGAP43GPNMBNEFHNEFLSTMN2

Genes (8): APOE, BMP2, CAPG, GAP43, GPNMB, NEFH, NEFL, STMN2
Column: 1471-2202-9-93.nxml--Transcript
Caption: file 3 were confirmed by quantitative real time PCR in the two most mild (**5**)  qRT-PCR verification of selected transcripts in ExpGAPOEBMP2CAPGGAP43GPNMBNEFHNEFLSTMN2

Paper: PMC2567987
